Paper: PMC7949112
Gene lists read by software from the paper's tables and supplementary files (Rummagene). Names were converted to human gene symbols, whatever the organism studied; row order is not kept.

Column: mmc1.xlsx-Combined_Proteins_w_o_Peptides-Gene; mmc1.xlsx-FoldChange_Sample_over_Control-Gene
Caption: Supplemental Data
Genes (2110): AAAS AAK1 AAR2 AARS1 AARS2 AARSD1 AASDHPPT AATF ABCF1 ABCF3 ABHD12 ABLIM1 ABT1 ACAA1 ACAA2 ACACA ACAD8 ACADM ACADSB ACAT1 ACAT2 ACBD3 ACBD6 ACIN1 ACLY ACOT1 ACOT7 ACSL1 ACSL3 ACSL4 ACTB ACTBL2 ACTG2 ACTL6A ACTN1 ACTN4 ACTR10 ACTR1A ACTR1B ACTR2 ACTR3 ADAR ADAT3 ADH5 ADNP ADRM1 ADSL ADSS2 AFDN AFG2A AFG2B AGFG1 AGK AGPS AHCTF1 AHCY AHSA1 AIFM1 AIMP1 AIMP2 AIP AKAP12 AKAP13 AKAP8 AKAP8L AKR1A1 AKR1B1 AKR7A2 AKT1S1 ALB ALDH16A1 ALDH18A1 ALDH3A2 ALDH9A1 ALDOA ALDOC ALG1 ALG5 ALKBH1 ALKBH5 ALYREF AMOT ANAPC1 ANAPC7 ANK2 ANK3 ANKFY1 ANKHD1 ANKLE2 ANKRD17 ANKRD28 ANKRD40 ANLN ANP32A ANP32E ANXA1 ANXA2 ANXA4 ANXA5 AP1B1 AP1G1 AP1M1 AP2A1 AP2A2 AP2B1 AP2M1 AP3B1 AP3D1 AP3M1 AP4M1 APEX1 APMAP APOL2 APPL1 AQR ARAP1 ARC ARCN1 ARFGAP1 ARFGAP2 ARFGEF1 ARFGEF2 ARFIP1 ARGLU1 ARHGAP17 ARHGAP21 ARHGAP35 ARHGAP42 ARHGEF1 ARHGEF10 ARHGEF12 ARHGEF2 ARID1A ARID3B ARIH1 ARIH2 ARMC6 ARMC8 ARMCX3 ARNT ARPC2 ASB6 ASCC2 ASH2L ASNS ASPH ASPSCR1 ASS1 ATAD2 ATAD2B ATAD3A ATAD3B ATG2A ATG3 ATM ATP13A1 ATP1A1 ATP1A2 ATP2A2 ATP2B1 ATP5F1A ATP5F1B ATP5F1C ATP6AP2 ATP6V0A1 ATP6V0D1 ATP6V1C1 ATP6V1E1 ATP6V1H ATRX ATXN10 ATXN2 ATXN2L ATXN3 AUP1 AURKA AURKB AZI2 BABAM1 BABAM2 BAG6 BAZ1A BAZ1B BAZ2A BCCIP BCKDHA BCKDK BCL7A BCL7C BCLAF1 BCORL1 BCS1L BIRC6 BLM BLVRA BMS1 BOP1 BPNT1 BRAF BRAT1 BRCC3 BRD2 BRD4 BRIX1 BTAF1 BUB1 BUB1B BUB3 BUD13 BUD23 BYSL BZW1 BZW2 C10orf88 C12orf43 C17orf75 C1QBP C1orf174 C1orf198 C1orf35 C8orf33 CAD CALU CAMK1 CAMK2D CAMSAP3 CAND1 CAND2 CANX CAPRIN1 CAPRIN2 CAPZA1 CAPZA2 CAPZB CARS1 CASP3 CASP7 CASP9 CBR1 CBR3 CBX8 CCAR1 CCAR2 CCDC124 CCDC137 CCDC22 CCDC47 CCDC50 CCDC59 CCDC8 CCDC86 CCDC88A CCDC88C CCDC93 CCNB2 CCNK CCNT1 CCS CCT3 CCT4 CCT5 CCT6A CCT7 CCT8 CD2AP CD2BP2 CDC123 CDC27 CDC37 CDC40 CDC5L CDC73 CDCA5 CDCA8 CDK12 CDK13 CDK2 CDK4 CDK5 CDK6 CDK7 CDK9 CDV3 CEBPZ CENPV CEP170 CEP350 CEP44 CEP70 CFAP410 CHAF1A CHAF1B CHAMP1 CHD1 CHD1L CHD4 CHD7 CHD8 CHERP CHMP1A CHMP2B CHMP4B CHORDC1 CHTF18 CHTOP CIAO1 CIAPIN1 CIZ1 CKAP2 CKAP4 CKAP5 CKB CKMT1A CLASP1 CLASP2 CLIC1 CLIC4 CLINT1 CLIP1 CLNS1A CLP1 CLPX CLTA CLTB CLTC CLUH CMAS CMSS1 CNN2 CNN3 CNOT1 CNOT11 CNOT12 CNOT2 CNOT3 CNOT8 CNOT9 CNP COG1 COG5 COG6 COIL COPA COPB1 COPB2 COPE COPG1 COPG2 COPS2 COPS3 COPS4 COPS5 COPS6 COPS7A COPS7B CORO1B CPNE1 CPNE3 CPNE8 CPSF1 CPSF2 CPSF3 CPSF4 CPSF6 CREB1 CREBBP CRKL CRNKL1 CRYBG3 CS CSDE1 CSE1L CSK CSNK1E CSNK2A1 CSNK2A2 CSTF1 CSTF2 CSTF3 CTBP1 CTBP2 CTDSPL2 CTNNA1 CTNNBL1 CTNND1 CTPS1 CTR9 CTTN CTU1 CUL1 CUL2 CUL4A CUL5 CWC15 CWC22 CWF19L2 CYFIP1 CYRIB CYTH1 CYTH3 DACH1 DAP3 DAXX DAZAP1 DBN1 DBT DCAF1 DCAF13 DCAF7 DCD DCP1A DCP2 DCPS DCTN1 DCTN2 DCTN4 DDAH1 DDB1 DDI2 DDOST DDX1 DDX10 DDX17 DDX18 DDX19A DDX20 DDX21 DDX23 DDX24 DDX27 DDX39A DDX39B DDX3X DDX41 DDX42 DDX46 DDX47 DDX5 DDX50 DDX51 DDX54 DDX56 DECR2 DENR DERA DFFA DFFB DHCR7 DHDDS DHRS1 DHRS7 DHX15 DHX29 DHX30 DHX33 DHX36 DHX37 DHX38 DHX40 DHX57 DHX8 DHX9 DIAPH1 DIAPH3 DICER1 DIDO1 DIMT1 DIS3 DKC1 DLAT DLGAP5 DLST DNAAF10 DNAAF5 DNAJA1 DNAJA2 DNAJA3 DNAJB1 DNAJB11 DNAJB12 DNAJB2 DNAJB6 DNAJC13 DNAJC7 DNAJC8 DNAJC9 DNM2 DNMT1 DNTTIP1 DNTTIP2 DOCK6 DOCK7 DOHH DPF2 DPH5 DPYSL2 DRG1 DRG2 DSCC1 DSG2 DSP DST DUS3L DUSP11 DUSP12 DYNC1H1 DYNC1I2 DYNC1LI1 DYNC2H1 DYNC2LI1 E2F6 E2F7 EBNA1BP2 ECHDC1 ECPAS ECSIT EDC4 EEA1 EEF1A1 EEF1B2 EEF1D EEF1G EEF2 EFHD1 EFHD2 EFTUD2 EGLN1 EHD4 EHMT1 EIF2A EIF2AK2 EIF2B1 EIF2B5 EIF2D EIF2S1 EIF2S2 EIF2S3 EIF3A EIF3B EIF3C EIF3D EIF3E EIF3F EIF3G EIF3H EIF3I EIF3J EIF3L EIF3M EIF4A1 EIF4A2 EIF4A3 EIF4B EIF4G1 EIF4G2 EIF4G3 EIF4H EIF5B ELAC2 ELAVL1 ELAVL2 ELMO2 ELOA ELP1 EMC2 EMD EML3 EML4 ENAH ENO2 EP300 EPB41 EPB41L2 EPB41L3 EPOP EPRS1 ERAL1 ERCC1 ERCC3 ERCC6L ERGIC3 ERI1 ERLEC1 ERLIN1 ERLIN2 ERP44 ESD ESF1 ESS2 ESYT1 ESYT2 ETFA ETNK1 EWSR1 EXOC2 EXOC3 EXOC4 EXOC5 EXOC7 EXOC8 EXOSC10 EXOSC2 EXOSC6 EXOSC8 EYA3 EZR F8A1 FAHD2A FAM120A FAM50A FAM76B FANCI FARSB FASN FASTKD2 FBL FBXO22 FBXO3 FBXO9 FBXW9 FDFT1 FDPS FECH FEN1 FHL1 FHOD1 FIP1L1 FKBPL FLG2 FLII FLOT1 FLOT2 FNTB FRG1 FSAF1 FTSJ1 FTSJ3 FUBP1 FUBP3 FUS FXR1 FXR2 FYCO1 FYTTD1 G3BP1 GAK GALE GALK1 GANAB GAPDH GAPVD1 GART GATAD2A GATAD2B GCLM GCN1 GDAP1 GDI2 GEMIN2 GEMIN4 GEMIN5 GET3 GET4 GFM1 GFPT1 GGA2 GHDC GIGYF2 GIPC1 GIT1 GLA GLO1 GLOD4 GLRX3 GLS GLUL GMPPA GMPPB GMPS GNA11 GNA13 GNAI1 GNAI2 GNAI3 GNAS GNB1 GNB1L GNE GNL1 GNL2 GNL3 GNL3L GOLGA3 GOT1 GOT2 GPAT4 GPATCH11 GPATCH4 GPD1L GPHN GPN1 GPSM1 GRB10 GRHPR GRSF1 GSE1 GSK3B GSPT1 GSTO1 GTF2B GTF2F1 GTF2F2 GTF2H2 GTF2I GTF3C1 GTF3C2 GTF3C3 GTF3C4 GTF3C5 GTPBP3 GTPBP4 GTSE1 GYS1 H1-0 H1-10 H1-2 H1-3 H2AC12 H3-3B H3-7 H4C1 HACD3 HADH HADHA HADHB HARS2 HAT1 HAUS1 HAUS6 HAUS7 HAX1 HBS1L HCFC1 HDAC1 HDAC2 HDAC3 HDHD5 HDLBP HDX HEATR1 HEATR3 HECTD1 HGH1 HIBADH HIBCH HIP1R HK1 HK2 HM13 HMBS HMCES HMG20A HMGN5 HMOX1 HMOX2 HNRNPA0 HNRNPA1 HNRNPA2B1 HNRNPA3 HNRNPAB HNRNPC HNRNPD HNRNPDL HNRNPF HNRNPH1 HNRNPH2 HNRNPH3 HNRNPK HNRNPL HNRNPM HNRNPR HNRNPU HNRNPUL1 HNRNPUL2 HOMER1 HOMER2 HOMER3 HOXA5 HOXB9 HOXD13 HP1BP3 HRNR HSD17B4 HSDL2 HSP90AA1 HSP90AB1 HSP90B1 HSPA1A HSPA1L HSPA2 HSPA4 HSPA4L HSPA8 HSPA9 HSPBP1 HSPD1 HSPH1 HTATSF1 HTRA2 HUWE1 IARS1 IARS2 IBA57 IDH1 IDH2 IDH3A IDH3B IGF2BP1 IGF2BP2 IK IKBIP IKBKG ILF2 ILF3 ILK ILKAP IMMT IMP4 INA INCENP INF2 ING2 INPPL1 INTS1 INTS2 INTS7 INTS9 IPO4 IPO5 IPO7 IPO8 IPO9 IQGAP1 IRAK1 IRF2BP1 IRS4 ISG20L2 IST1 ISY1 ITCH IVD JMJD4 JUN JUP KARS1 KAT7 KATNB1 KCTD12 KCTD9 KDM1A KDM3A KDM3B KHDRBS1 KHDRBS3 KHSRP KIF11 KIF14 KIF1A KIF1C KIF20A KIF21A KIF22 KIF23 KIF2A KIF4A KIF5B KIF5C KIN KLC1 KLC2 KLC4 KLF16 KMT2A KNOP1 KPNA1 KPNA2 KPNA3 KPNA6 KPNB1 KPRP KRAS KRI1 KRR1 KRT1 KRT10 KRT14 KRT16 KRT17 KRT18 KRT2 KRT5 KRT6A KRT6B KRT8 KRT9 KTI12 KTN1 KYAT3 L2HGDH L3MBTL2 LANCL1 LANCL2 LARP1 LARP4 LARP4B LARP7 LARS1 LAS1L LASP1 LCLAT1 LCMT1 LDAH LDHA LDHB LDLRAP1 LEMD3 LENG1 LETM1 LGALS3 LGALS3BP LIG3 LIMA1 LIMD1 LIN28B LLGL1 LMAN2 LMCD1 LMNA LMNB1 LMNB2 LMO7 LOC102724159 LONP1 LPCAT2 LRBA LRCH1 LRCH2 LRPAP1 LRPPRC LRRC47 LRRC59 LUC7L LUC7L2 LUZP1 LYAR MACROH2A1 MACROH2A2 MAD1L1 MAEA MAGED1 MAGED2 MAK16 MAP1A MAP1B MAP1S MAP2K1 MAP2K2 MAP2K3 MAP2K4 MAP2K6 MAP2K7 MAP3K7 MAP4 MAP4K4 MAP7 MAP7D1 MAPK14 MAPK3 MAPKAPK2 MAPKAPK3 MAPRE1 MAPRE2 MARCKS MARK2 MARK3 MARS2 MASTL MAT2A MAT2B MATR3 MBD2 MBD3 MBNL1 MBOAT7 MCAT MCM10 MCM3 MCM4 MCM5 MCM6 MCM7 MDH2 MECP2 MED1 MED12 MED17 MED24 MED4 MED6 MEMO1 MEPCE METTL15 METTL2B METTL3 METTL6 MFAP1 MGA MGME1 MIA3 MIEF1 MKI67 MKRN2 MLEC MLF2 MMACHC MOB2 MOCS3 MORF4L2 MOV10 MPG MPHOSPH10 MPHOSPH8 MPRIP MPST MRE11 MRI1 MRM3 MRPL1 MRPL15 MRPL19 MRPL28 MRPL37 MRPL38 MRPL39 MRPL4 MRPL44 MRPL45 MRPS18B MRPS2 MRPS22 MRPS27 MRPS30 MRPS31 MRPS35 MRPS5 MRPS9 MRTO4 MSH2 MSH3 MSH6 MSI1 MTA1 MTA2 MTAP MTERF4 MTFR1 MTFR1L MTHFD1 MTHFD1L MTHFD2 MTIF2 MTOR MTPAP MTREX MTX1 MYBBP1A MYEF2 MYG1 MYH10 MYH14 MYH3 MYH4 MYH9 MYO18A MYO5A MYO6 NAA10 NAA15 NAA16 NAA30 NACA NAGK NANS NAP1L1 NAPA NAPG NARS1 NASP NAT10 NBN NCAPD2 NCAPD3 NCAPG NCAPH NCBP1 NCBP3 NCDN NCKAP1 NCOA5 NCOR1 NDC1 NDE1 NDRG1 NDRG3 NDUFA10 NDUFS1 NDUFS2 NDUFV1 NECAP2 NEDD1 NEFL NEFM NEIL2 NEK1 NEK2 NEK7 NEK9 NELFA NELFB NELFE NES NFKBIE NFS1 NFXL1 NGDN NHERF1 NHERF2 NIFK NIPBL NISCH NKRF NKTR NLE1 NME7 NMT1 NOB1 NOC2L NOC3L NOC4L NOL10 NOL11 NOL6 NOL7 NOL8 NOLC1 NOM1 NONO NOP14 NOP2 NOP53 NOP56 NOP58 NOP9 NOSIP NOVA2 NPEPPS NPM1 NR2F6 NRBP1 NSA2 NSF NSL1 NSMCE2 NSMCE3 NSUN2 NSUN4 NSUN5 NT5C3A NT5C3B NT5DC1 NUB1 NUBPL NUCLEOLIN NUDC NUDCD3 NUDT5 NUFIP2 NUMA1 NUMB NUP107 NUP133 NUP153 NUP155 NUP160 NUP188 NUP205 NUP210 NUP214 NUP35 NUP37 NUP42 NUP43 NUP62 NUP88 NUP93 NUP98 NXF1 OAT OBI1 OCRL OGA OGT OLA1 ORC4 ORC6 OSBPL8 OSGEP OSGEPL1 OTUB1 OTUD3 OTUD4 OTUD6B OTULIN P4HB PA2G4 PABPC1 PABPC4 PABPN1 PACSIN3 PAF1 PAFAH1B1 PAICS PAK1IP1 PALLD PANK4 PAPOLA PARD3 PARD6B PARP1 PAWR PAXBP1 PBDC1 PBRM1 PBX1 PBX2 PCBP1 PCBP2 PCGF6 PCID2 PCK2 PCM1 PCNA PCYT1A PCYT2 PDCD11 PDCD6IP PDCL PDE12 PDHA1 PDHB PDHX PDIA4 PDIA6 PDK1 PDK3 PDLIM1 PDLIM3 PDLIM4 PDLIM5 PDS5A PDS5B PDXDC1 PDXP PEF1 PELO PELP1 PES1 PFAS PFKFB2 PFKFB3 PFKL PFKM PFKP PGAM5 PGD PGK1 PGM1 PGP PHB1 PHB2 PHC1 PHC2 PHF3 PHF6 PHF8 PHIP PHKB PHKG2 PIH1D1 PIK3R4 PINX1 PIP4K2A PIP4K2C PITPNA PITPNB PITRM1 PJA1 PKM PKN1 PKN2 PKN3 PLAA PLCG1 PLEC PLEKHA1 PLIN3 PLK1 PLPBP PLS3 PML PMM1 PMPCB PNMA2 PNN PNO1 POGZ POLA1 POLB POLD1 POLD2 POLD3 POLDIP2 POLDIP3 POLE POLR1A POLR1B POLR1C POLR1E POLR1F POLR1G POLR2A POLR2B POLR2C POLR2M POLR3A POLR3F POLRMT POM121C POP1 POTEE PPA1 PPFIA1 PPHLN1 PPID PPIE PPIL2 PPIL4 PPM1A PPM1B PPME1 PPP1CA PPP1CB PPP1CC PPP1R10 PPP1R12A PPP1R8 PPP2CB PPP2R1A PPP2R1B PPP2R2A PPP4R1 PPP4R3A PPP5C PPP6C PPP6R1 PPP6R2 PPP6R3 PPT1 PQBP1 PRC1 PRCC PREB PRIM1 PRKAG1 PRKAR2A PRKCSH PRKDC PRKRA PRKX PRMT1 PRMT3 PRMT5 PRPF3 PRPF31 PRPF38A PRPF4 PRPF40A PRPF6 PRPF8 PRPS1 PRPS2 PRPSAP1 PRPSAP2 PRRC2A PRRC2B PRRC2C PRSS1 PSAT1 PSIP1 PSMA1 PSMA4 PSMB7 PSMC1 PSMC2 PSMC3 PSMC4 PSMC5 PSMC6 PSMD1 PSMD11 PSMD12 PSMD13 PSMD14 PSMD2 PSMD3 PSMD4 PSMD6 PSMD7 PSMD8 PSME3 PSME3IP1 PSME4 PSMF1 PSMG1 PSMG2 PSPC1 PSTPIP2 PTBP3 PTCD3 PTGES2 PTPN1 PTPN13 PTPN2 PTPN23 PUF60 PUM1 PUM2 PUM3 PURA PURB PUS1 PYCR1 PYCR2 PYGL QKI QNG1 QPCT QPCTL QRICH1 QTRT2 R3HDM1 RAB3GAP1 RAB3GAP2 RABEPK RABGGTB RACGAP1 RACK1 RAD21 RAD50 RADIL RADX RAE1 RAI1 RAI14 RALBP1 RANBP1 RANBP10 RANBP2 RANBP6 RANGAP1 RAP1GDS1 RAPGEF6 RARS1 RASSF7 RAVER1 RBBP4 RBBP6 RBBP7 RBFOX2 RBM10 RBM12B RBM14 RBM15 RBM17 RBM19 RBM22 RBM25 RBM26 RBM28 RBM34 RBM39 RBM4 RBM41 RBM4B RBM5 RBM6 RBM7 RBMS1 RBMS2 RBMX RBMX2 RBMXL1 RBMXL2 RCC1 RCL1 RCN1 RCN2 RCOR1 RDH11 RDH13 RDH14 RECQL4 REPS1 RFC1 RFC2 RFC3 RFC4 RFC5 RGL2 RIC8A RICTOR RIF1 RIOK1 RIPK1 RNASEH2A RNF113A RNF114 RNF123 RNF138 RNF141 RNF2 RNF213 RNF214 RNF220 RNF40 RNH1 RNPS1 ROCK1 ROS1 RPA1 RPA2 RPAIN RPAP3 RPF1 RPF2 RPL3 RPL4 RPL5 RPL6 RPL7 RPL7A RPL8 RPLP0 RPN1 RPN2 RPP38 RPRD1A RPRD1B RPRD2 RPS2 RPS3 RPS3A RPS4X RPS6 RPSA RPUSD3 RPUSD4 RRBP1 RREB1 RRM1 RRM2 RRP1 RRP12 RRP15 RRP1B RRP36 RRP7A RRP8 RRS1 RSAD1 RSF1 RSL1D1 RTCA RTF1 RTF2 RUVBL1 RUVBL2 RYBP SAC3D1 SAE1 SAFB SAFB2 SAMHD1 SAP30BP SARNP SART1 SART3 SATB2 SAV1 SBDS SBF1 SCAF1 SCAF11 SCAF4 SCAMP3 SCFD1 SCML2 SCO1 SCP2 SCRIB SCYL1 SCYL2 SDF4 SDHA SDSL SEC13 SEC16A SEC23A SEC23IP SEC24B SEC24C SEC31A SEC61A1 SEC63 SEH1L SENP1 SENP3 SERPINB6 SERPINH1 SET SETD1A SETD2 SF1 SF3A1 SF3A3 SF3B1 SF3B2 SF3B3 SF3B4 SFPQ SFXN1 SFXN4 SGF29 SH3GL1 SH3GLB1 SH3GLB2 SH3PXD2B SHMT1 SHMT2 SIAH1 SIN3A SKIC3 SKIC8 SKP2 SLAIN1 SLAIN2 SLC16A1 SLC25A11 SLC25A13 SLC25A22 SLC25A3 SLC25A5 SLC25A6 SLC3A2 SLC4A1AP SLC7A5 SLFN11 SLK SLTM SLX9 SMAP2 SMARCA1 SMARCA4 SMARCA5 SMARCC1 SMARCC2 SMC1A SMC2 SMC3 SMC4 SMCHD1 SMG1 SMN1 SMS SMUG1 SNAP29 SND1 SNIP1 SNRNP200 SNRNP40 SNRNP70 SNRPA SNRPA1 SNW1 SNX18 SNX27 SNX5 SNX6 SON SORD SOX2 SP1 SPAG5 SPAG9 SPART SPG21 SPIN1 SPIN2B SPOUT1 SPTAN1 SPTBN1 SPTBN2 SRCAP SRM SRP68 SRP72 SRPK1 SRPK2 SRPRA SRPRB SRRM2 SRRT SRSF1 SRSF10 SRSF12 SRSF2 SRSF5 SRSF6 SRSF7 SRSF8 SRSF9 SSB SSR1 SSRP1 ST13 STAM STAT3 STAU1 STAU2 STEEP1 STIP1 STK38 STK38L STOM STOML2 STRAP STRBP STRN4 STUB1 STX10 STX17 STX18 STX4 STX7 STXBP3 SUB1 SUCLA2 SUCLG1 SUCLG2 SUDS3 SUGP2 SUGT1 SUMO2 SUMO3 SUN1 SUPT16H SUPT6H SUPT7L SUPV3L1 SURF2 SURF6 SUV39H1 SWAP70 SYF2 SYMPK SYNCRIP SYNRG TAB2 TAB3 TACC3 TACO1 TAF10 TAF15 TAF4 TAF8 TAF9 TAF9B TALDO1 TARBP2 TARDBP TARS1 TARS2 TASOR TASOR2 TATDN1 TBC1D15 TBC1D4 TBCB TBCC TBCD TBL2 TBL3 TCEA1 TCEAL4 TCERG1 TCF20 TCOF1 TCP1 TDP2 TEDC1 TEDC2 TELO2 TENT4B TES TET2 TEX10 TEX264 TFAP4 TFB2M TFCP2 TFDP1 TFIP11 TFRC THAP11 THOC1 THOC2 THOC3 THOC5 THOC6 THRAP3 THUMPD1 THUMPD3 TIAL1 TIMM44 TIMM50 TIPRL TJP1 TKT TLE1 TLE3 TLE4 TLN1 TLN2 TMEM201 TMEM209 TMEM43 TMOD3 TMPO TMX1 TMX2 TNPO1 TNPO2 TNRC6B TOE1 TOLLIP TOMM34 TOMM70 TONSL TOP1 TOP2A TOP2B TOR1AIP1 TOX4 TP53 TP53BP1 TP53BP2 TP53RK TPGS1 TPM1 TPM3 TPM4 TPMT TPP2 TPR TPX2 TRA2A TRA2B TRABD TRAM1 TRAP1 TRAPPC8 TRIM21 TRIM24 TRIM25 TRIM28 TRIM33 TRIP12 TRIP13 TRIP4 TRMT1 TRMT1L TRMT2A TRPS1 TRUB1 TRUB2 TSC2 TSEN34 TSFM TSG101 TSLIG3B TSNAX TSR3 TSSC4 TTC1 TTC19 TTC27 TTC38 TTC4 TTF2 TTK TTL TTLL12 TUBA1A TUBB TUBB2A TUBB2B TUBB4B TUBD1 TUBG1 TUBGCP2 TUBGCP3 TUFM TUFT1 TUT4 TWF1 TWF2 TXNDC5 TXNDC9 TXNL1 U2AF1 U2AF2 U2SURP UBA1 UBAC1 UBAC2 UBAP2 UBAP2L UBE2J1 UBE2M UBE2O UBE2Q1 UBE2Z UBE3A UBE4A UBN2 UBR5 UBTF UBXN1 UCHL5 UCK1 UCK2 UFD1 UFSP2 ULK3 UMPS UNC45A UPF1 UQCRC1 UQCRC2 URB1 UROD USF2 USO1 USP10 USP13 USP14 USP15 USP24 USP36 USP47 USP48 USP5 USP54 USP9X UTP11 UTP14A UTP18 UTP20 UTP3 UTP4 UTP6 UTRN VAPA VAPB VARS1 VARS2 VAT1 VCP VCPIP1 VDAC1 VDAC2 VDAC3 VIM VIRMA VMP1 VPS26B VPS33B VPS52 VPS53 VTA1 VWA8 WAPL WASHC2A WBP11 WDHD1 WDR1 WDR12 WDR18 WDR3 WDR33 WDR36 WDR41 WDR43 WDR45 WDR46 WDR5 WDR55 WDR70 WDR74 WDR75 WDR77 WDR82 WDR83 WDR89 WIZ WNK1 WNK2 WRN WRNIP1 WWOX XAB2 XPC XPO1 XPO4 XPO5 XPO7 XPOT XRCC1 XRCC3 XRCC5 XRCC6 XRN2 YARS1 YARS2 YBX1 YBX3 YLPM1 YOD1 YTHDC1 YTHDC2 YTHDF2 YWHAE YWHAG YWHAH YWHAQ YWHAZ YY1 ZBTB21 ZC2HC1A ZC3H11A ZC3H13 ZC3H14 ZC3H15 ZC3H18 ZC3H4 ZC3H7A ZC3H8 ZC3HAV1 ZC3HC1 ZCCHC17 ZCCHC3 ZCCHC8 ZCCHC9 ZFC3H1 ZFPL1 ZFR ZFYVE16 ZMYM2 ZMYND8 ZNF106 ZNF148 ZNF24 ZNF280C ZNF318 ZNF326 ZNF346 ZNF362 ZNF512 ZNF512B ZNF598 ZNF609 ZNF638 ZNF687 ZNF787 ZNG1B ZNHIT2 ZRANB2 ZW10 ZWINT ZYX

Column: mmc1.xlsx-Unique_Proteins_in_H_v_C-Gene
Caption: Supplemental Data
Genes (438): AAAS AATF ABCF3 ABHD12 ACBD6 ACSL1 ADH5 ADSL AGFG1 AGK AHCTF1 AKR1A1 AKR1B1 AKT1S1 ALB ALDH3A2 ALDH9A1 ANAPC7 ANK2 AP3M1 APOL2 AQR ARC ARHGAP17 ASH2L ASPH ATAD2 ATAD2B ATG2A ATM ATP13A1 ATP2B1 ATP5F1A ATP6AP2 ATP6V0A1 ATP6V1H ATRX BAZ1B BAZ2A BCORL1 BCS1L BOP1 BRAF BRD2 BRD4 BRIX1 BUB1 BUD13 BYSL C1orf174 CAMK1 CANX CARS1 CASP9 CCDC86 CD2AP CDC40 CDCA5 CDK4 CDK6 CEBPZ CHD1 CHMP1A CIAO1 CIAPIN1 CKAP4 CLP1 CNOT11 COG1 COG5 COG6 CPNE8 CPSF2 CREB1 CRNKL1 CSNK2A2 CTDSPL2 CTNNA1 CUL5 CWC22 CWF19L2 CYTH1 CYTH3 DBN1 DCAF13 DCP2 DCPS DDX10 DDX54 DDX56 DHX33 DHX37 DHX8 DIAPH3 DKC1 DOCK6 DPF2 DST DUSP11 DUSP12 DYNC2LI1 ECSIT EFHD1 EIF2S3 EMC2 ENO2 EPOP ERGIC3 ERLEC1 ESS2 ESYT1 ESYT2 EXOC5 FAHD2A FAM50A FBXW9 FLOT1 FLOT2 FNTB FSAF1 FYTTD1 GET4 GHDC GIPC1 GLO1 GLS GNA11 GNA13 GNB1 GNE GNL2 GPAT4 GRSF1 GSE1 H1-0 H2AC12 H3-7 H4C1 HARS2 HEATR1 HIBCH HM13 HMG20A HMGN5 HMOX1 HMOX2 HOXA5 HOXD13 HSPA4 IKBIP IMMT IMP4 INA INCENP ING2 INTS2 INTS7 IQGAP1 IRAK1 ISG20L2 ITCH KAT7 KHDRBS3 KIF14 KIF22 KMT2A KNOP1 KPNA2 KPNA6 KPRP KRAS LARP7 LCLAT1 LEMD3 LMAN2 LMCD1 LPCAT2 MACROH2A2 MAK16 MAP7D1 MAPK14 MARCKS MARS2 MBOAT7 MCM10 MDH2 MECP2 MEPCE MGME1 MLEC MORF4L2 MPHOSPH10 MRPS30 MTAP MTFR1L MTHFD2 MYG1 MYH3 MYO18A NAGK NANS NCAPD3 NCBP3 NCDN NCOA5 NDC1 NDUFS1 NDUFS2 NDUFV1 NEFL NEK1 NEK2 NELFA NES NFXL1 NHERF2 NKTR NLE1 NMT1 NOC4L NOL10 NOL11 NOL6 NOL7 NOL8 NOP53 NOVA2 NSA2 NSL1 NSUN5 NUP160 NUP210 NUP42 OSBPL8 OTUD3 PABPN1 PAXBP1 PCM1 PDHX PDLIM4 PEF1 PES1 PHC1 PHC2 PHIP PIP4K2C PJA1 PLAA PLEC PLIN3 POLB POLE POLR1E POLR2M PPME1 PPP1R10 PPP2R2A PPP5C PPP6C PPT1 PQBP1 PRC1 PRKAR2A PRKCSH PRKRA PRKX PRPF38A PRSS1 PSMB7 PSMD12 PSME4 PUM3 PURB QNG1 RABGGTB RADIL RAI1 RANBP6 RAP1GDS1 RBBP6 RBFOX2 RBM12B RBM17 RBM19 RBM22 RBM41 RCL1 RCOR1 RGL2 RIPK1 RNF213 RNPS1 ROS1 RPAIN RPF1 RPN2 RREB1 RRP1 RRP12 RRP36 RRP7A RRP8 RSAD1 RSF1 RUVBL1 SAV1 SCAF1 SCAF11 SCAF4 SCAMP3 SCO1 SCYL1 SEC63 SEH1L SENP1 SERPINB6 SF3A3 SF3B4 SFXN4 SH3GLB1 SHMT1 SHMT2 SLC16A1 SLC25A11 SLC25A13 SLC3A2 SLC7A5 SLTM SMARCA1 SMG1 SNIP1 SNRNP70 SOX2 SRCAP SRPK2 SRSF10 SRSF12 SRSF2 SRSF8 SRSF9 SSR1 STAT3 STAU1 STAU2 STOM STRBP STX10 STX17 STX18 STX7 SUB1 SUDS3 SUMO3 SUN1 SUPT6H SUPT7L SURF2 SURF6 SYF2 SYMPK TAF10 TBL2 TCEAL4 TCF20 TEDC1 TEDC2 TENT4B TFAP4 TFRC TKT TLE4 TLN2 TMEM201 TMEM209 TMEM43 TMX2 TNPO2 TOLLIP TOP1 TOR1AIP1 TPMT TPX2 TRAM1 TUBB2A TUBB2B TUBB4B TUBG1 TWF1 UBAC2 UBE2J1 UBE4A UBN2 UBTF UMPS URB1 USF2 USP13 USP24 USP36 USP47 UTP11 UTP14A UTP3 UTP4 UTP6 VAPA VAPB VDAC3 VMP1 VPS52 WBP11 WDR12 WDR3 WDR43 WDR46 WDR55 WDR75 WDR83 WDR89 WRN XPC XPO4 XPO7 YARS1 YTHDC1 YTHDC2 ZC3H13 ZC3H8 ZCCHC9 ZMYND8 ZNF106 ZNF148 ZNF280C ZNF346 ZNF362 ZNF512 ZNF687 ZNF787
